Gene lists read by software from the paper's tables and supplementary files (Rummagene). Names were converted to human gene symbols, whatever the organism studied; row order is not kept.

Genes (11): MLEC, NUSAP1, RRM2B, NUP210, CPZ, ID1, RASSF2, UFL1, SPATS2L, ARFGEF3, PRELP
Column: 41591_2021_1244_MOESM3_ESM.xlsx-Table_S5-Unnamed_80
Caption: exome sequencing, bulk RNA sequencing (RNA-seq) and single-cell RNA-seq (scRNA-seq) using the Smart-seq2 protocol (Methods)**1**  Supplementary Tables 1–6

Genes (13): ZNF615, NVL, RIMKLA, UGT2B17, IGFBP3, SPEG, FYN, CNN1, ORC6, NELFE, RTN4, MOV10, HGD
Column: 41591_2021_1244_MOESM3_ESM.xlsx-Table_S5-Unnamed_81
Caption: exome sequencing, bulk RNA sequencing (RNA-seq) and single-cell RNA-seq (scRNA-seq) using the Smart-seq2 protocol (Methods)**1**  Supplementary Tables 1–6

Genes (13): MYBL1, SPART, HJURP, SCMH1, IL6ST, UGT8, DRAP1, ACSL3, GAD1, RNASE4, FHL1, OCLN, ORC6
Column: 41591_2021_1244_MOESM3_ESM.xlsx-Table_S5-Unnamed_82
Caption: exome sequencing, bulk RNA sequencing (RNA-seq) and single-cell RNA-seq (scRNA-seq) using the Smart-seq2 protocol (Methods)**1**  Supplementary Tables 1–6

Genes (13): PCYOX1, HSPA14, XDH, SRPRA, SAP30, ISYNA1, MYH9, SLC13A3, SELENOF, PCNA, PATL1, GLIS1, GCNT3
Column: 41591_2021_1244_MOESM3_ESM.xlsx-Table_S5-Unnamed_83
Caption: exome sequencing, bulk RNA sequencing (RNA-seq) and single-cell RNA-seq (scRNA-seq) using the Smart-seq2 protocol (Methods)**1**  Supplementary Tables 1–6

Genes (12): SLAIN2, ITPR1, ADGRD1, SCD, PDE12, PDCD6IP, RAD51C, ZNF229, IGFBP5, NBAS, SRSF10, GDF15
Column: 41591_2021_1244_MOESM3_ESM.xlsx-Table_S5-Unnamed_84
Caption: exome sequencing, bulk RNA sequencing (RNA-seq) and single-cell RNA-seq (scRNA-seq) using the Smart-seq2 protocol (Methods)**1**  Supplementary Tables 1–6

Genes (12): DSC2, LRRC34, PERP, SCNN1G, GOLGA8H, PFKFB2, KCNJ3, SS18, AURKA, JAG1, SLC25A36, NCOA1
Column: 41591_2021_1244_MOESM3_ESM.xlsx-Table_S5-Unnamed_85
Caption: exome sequencing, bulk RNA sequencing (RNA-seq) and single-cell RNA-seq (scRNA-seq) using the Smart-seq2 protocol (Methods)**1**  Supplementary Tables 1–6

Genes (11): RWDD2A, SLC16A3, GPM6A, FOXF1, DCAF6, NCOA4, SLC39A6, KCNK1, JUN, PHTF2, PLK1
Column: 41591_2021_1244_MOESM3_ESM.xlsx-Table_S5-Unnamed_86
Caption: exome sequencing, bulk RNA sequencing (RNA-seq) and single-cell RNA-seq (scRNA-seq) using the Smart-seq2 protocol (Methods)**1**  Supplementary Tables 1–6

Genes (11): GPBP1L1, SLC45A3, CMKLR2, KAT2B, PLK4, PKIB, CA5B, HOXA4, SLC2A1, KCNU1, NDUFB4
Column: 41591_2021_1244_MOESM3_ESM.xlsx-Table_S5-Unnamed_87
Caption: exome sequencing, bulk RNA sequencing (RNA-seq) and single-cell RNA-seq (scRNA-seq) using the Smart-seq2 protocol (Methods)**1**  Supplementary Tables 1–6

Genes (11): NIPSNAP3A, KCNMA1, STEAP2, KIF20B, SNAPC3, GRM4, PLCB4, FER1L5, FANCD2, SMIM15, PLTP
Column: 41591_2021_1244_MOESM3_ESM.xlsx-Table_S5-Unnamed_88
Caption: exome sequencing, bulk RNA sequencing (RNA-seq) and single-cell RNA-seq (scRNA-seq) using the Smart-seq2 protocol (Methods)**1**  Supplementary Tables 1–6

Genes (11): PLOD1, CDCA2, SMYD2, KIF22, KCNN2, POLD1, HABP2, RNF103, STK39, NTM, JPH4
Column: 41591_2021_1244_MOESM3_ESM.xlsx-Table_S5-Unnamed_89
Caption: exome sequencing, bulk RNA sequencing (RNA-seq) and single-cell RNA-seq (scRNA-seq) using the Smart-seq2 protocol (Methods)**1**  Supplementary Tables 1–6

Genes (12): HCK, KIF2A, PLPP1, KIAA1217, SULT1C2, NUCB2, ZNF350, KIF2C, SOX4, SNX1, PPRC1, ST8SIA4
Column: 41591_2021_1244_MOESM3_ESM.xlsx-Table_S5-Unnamed_90
Caption: exome sequencing, bulk RNA sequencing (RNA-seq) and single-cell RNA-seq (scRNA-seq) using the Smart-seq2 protocol (Methods)**1**  Supplementary Tables 1–6

Genes (12): KIF13B, SPON2, PPRC1, PPM1L, NUP210, KIF4A, HHIPL1, SPAG4, SPATS2L, CHODL, TBCEL, KIF23
Column: 41591_2021_1244_MOESM3_ESM.xlsx-Table_S5-Unnamed_91
Caption: exome sequencing, bulk RNA sequencing (RNA-seq) and single-cell RNA-seq (scRNA-seq) using the Smart-seq2 protocol (Methods)**1**  Supplementary Tables 1–6

Genes (12): DAAM2, VRK2, CASP6, PPP1R15B, SPRY1, TCF4, NVL, HMOX1, KLF13, SPEG, PRDX4, KITLG
Column: 41591_2021_1244_MOESM3_ESM.xlsx-Table_S5-Unnamed_92
Caption: exome sequencing, bulk RNA sequencing (RNA-seq) and single-cell RNA-seq (scRNA-seq) using the Smart-seq2 protocol (Methods)**1**  Supplementary Tables 1–6

Genes (12): SPART, HSD17B2, STC1, OLFML1, LAD1, PRIM1, CATSPERB, OCLN, UBQLN1, LCP1, TLE1, PRKAR2A
Column: 41591_2021_1244_MOESM3_ESM.xlsx-Table_S5-Unnamed_93
Caption: exome sequencing, bulk RNA sequencing (RNA-seq) and single-cell RNA-seq (scRNA-seq) using the Smart-seq2 protocol (Methods)**1**  Supplementary Tables 1–6

Genes (12): ID4, LBR, STC2, SRPRA, MRPL3, PDE1C, TMEM167A, TPD52, LHFPL2, OSBP, PTRH2, PSIP1
Column: 41591_2021_1244_MOESM3_ESM.xlsx-Table_S5-Unnamed_94
Caption: exome sequencing, bulk RNA sequencing (RNA-seq) and single-cell RNA-seq (scRNA-seq) using the Smart-seq2 protocol (Methods)**1**  Supplementary Tables 1–6

Genes (9): SRSF10, P2RY1, QSOX1, RACGAP1, PGAP3, TINF2, EYA4, IDH1, LIG1
Column: 41591_2021_1244_MOESM3_ESM.xlsx-Table_S5-Unnamed_95
Caption: exome sequencing, bulk RNA sequencing (RNA-seq) and single-cell RNA-seq (scRNA-seq) using the Smart-seq2 protocol (Methods)**1**  Supplementary Tables 1–6

Genes (12): SRGN, PCYOX1, SS18, RAD21, LPAR3, TMPRSS2, RAB10, IFRD1, SKIC3, BRWD1, LPCAT4, TMEM45A
Column: 41591_2021_1244_MOESM3_ESM.xlsx-Table_S5-Unnamed_96
Caption: exome sequencing, bulk RNA sequencing (RNA-seq) and single-cell RNA-seq (scRNA-seq) using the Smart-seq2 protocol (Methods)**1**  Supplementary Tables 1–6

Genes (11): RAD51, ZNF672, LRRC31, DNAAF11, TWF1, STIL, PDE12, TMEM74B, IL2RB, KIAA1755, RASSF3
Column: 41591_2021_1244_MOESM3_ESM.xlsx-Table_S5-Unnamed_97
Caption: exome sequencing, bulk RNA sequencing (RNA-seq) and single-cell RNA-seq (scRNA-seq) using the Smart-seq2 protocol (Methods)**1**  Supplementary Tables 1–6

Genes (10): PDGFRA, CRACR2B, PFKFB2, LRRTM3, TXNIP, INHBE, RASSF8, TNFRSF19, RAD51AP1, MCM6
Column: 41591_2021_1244_MOESM3_ESM.xlsx-Table_S5-Unnamed_98
Caption: exome sequencing, bulk RNA sequencing (RNA-seq) and single-cell RNA-seq (scRNA-seq) using the Smart-seq2 protocol (Methods)**1**  Supplementary Tables 1–6

Genes (11): MANEA, RDX, STAC2, RSF1, UBE2E3, RBBP4, LSM4, C9orf152, PHTF2, IQCJ-SCHIP1, STEAP2
Column: 41591_2021_1244_MOESM3_ESM.xlsx-Table_S5-Unnamed_99
Caption: exome sequencing, bulk RNA sequencing (RNA-seq) and single-cell RNA-seq (scRNA-seq) using the Smart-seq2 protocol (Methods)**1**  Supplementary Tables 1–6

Genes (12): UBE2N, PKIB, ACSL1, STK39, FGF10, RBL1, MRPL50, LUM, TUBB3, MAP2, REXO2, IRF1
Column: 41591_2021_1244_MOESM3_ESM.xlsx-Table_S5-Unnamed_100
Caption: exome sequencing, bulk RNA sequencing (RNA-seq) and single-cell RNA-seq (scRNA-seq) using the Smart-seq2 protocol (Methods)**1**  Supplementary Tables 1–6

Genes (12): SULT1C2, PLCB4, RFC2, REV3L, LYN, KCNA4, UQCRQ, ZNF423, MAPK8IP1, ATP13A3, HSF4, VEGFB
Column: 41591_2021_1244_MOESM3_ESM.xlsx-Table_S5-Unnamed_101
Caption: exome sequencing, bulk RNA sequencing (RNA-seq) and single-cell RNA-seq (scRNA-seq) using the Smart-seq2 protocol (Methods)**1**  Supplementary Tables 1–6

Genes (11): RNF148, RFC2, PARP14, VKORC1, PLOD1, MAPRE2, VAMP2, TBCEL, LZTS1, CBX4, ZDHHC15
Column: 41591_2021_1244_MOESM3_ESM.xlsx-Table_S5-Unnamed_102
Caption: exome sequencing, bulk RNA sequencing (RNA-seq) and single-cell RNA-seq (scRNA-seq) using the Smart-seq2 protocol (Methods)**1**  Supplementary Tables 1–6

Genes (11): VPS37D, MBNL2, PLPP1, VPS29, TCF4, CDC7, TNFRSF18, MAD2L1, RNF43, RFC5, ITGBL1
Column: 41591_2021_1244_MOESM3_ESM.xlsx-Table_S5-Unnamed_103
Caption: exome sequencing, bulk RNA sequencing (RNA-seq) and single-cell RNA-seq (scRNA-seq) using the Smart-seq2 protocol (Methods)**1**  Supplementary Tables 1–6

Genes (11): RPA1, MCM10, SAMD8, ZBTB1, MBOAT2, PPM1L, TMPRSS12, MYEF2, KLHDC7B, TLE1, WDR54
Column: 41591_2021_1244_MOESM3_ESM.xlsx-Table_S5-Unnamed_104
Caption: exome sequencing, bulk RNA sequencing (RNA-seq) and single-cell RNA-seq (scRNA-seq) using the Smart-seq2 protocol (Methods)**1**  Supplementary Tables 1–6

Genes (11): MCM3, PPP1R15B, TMEM167A, WSB1, MDK, NAALADL2, ZNF580, RRM1, LAMP3, GJC1, SC5D
Column: 41591_2021_1244_MOESM3_ESM.xlsx-Table_S5-Unnamed_105
Caption: exome sequencing, bulk RNA sequencing (RNA-seq) and single-cell RNA-seq (scRNA-seq) using the Smart-seq2 protocol (Methods)**1**  Supplementary Tables 1–6

Genes (10): MID1, ZNF395, LGALS4, ZYX, MDM4, PRKAR2A, SCUBE2, RRM2, RASGRP2, TMEM106C
Column: 41591_2021_1244_MOESM3_ESM.xlsx-Table_S5-Unnamed_106
Caption: exome sequencing, bulk RNA sequencing (RNA-seq) and single-cell RNA-seq (scRNA-seq) using the Smart-seq2 protocol (Methods)**1**  Supplementary Tables 1–6

Genes (9): SKIC3, PRKD1, SLBP, MUTYH, DOP1B, SERINC3, COL4A4, MLLT3, LGR6
Column: 41591_2021_1244_MOESM3_ESM.xlsx-Table_S5-Unnamed_107
Caption: exome sequencing, bulk RNA sequencing (RNA-seq) and single-cell RNA-seq (scRNA-seq) using the Smart-seq2 protocol (Methods)**1**  Supplementary Tables 1–6

Genes (8): SLC4A4, MYH11, MYC, PTRH2, TWF1, MME, SLK, SLC30A7
Column: 41591_2021_1244_MOESM3_ESM.xlsx-Table_S5-Unnamed_108
Caption: exome sequencing, bulk RNA sequencing (RNA-seq) and single-cell RNA-seq (scRNA-seq) using the Smart-seq2 protocol (Methods)**1**  Supplementary Tables 1–6

Genes (8): TMEM45B, SLC36A1, QSOX1, GCK, MMP16, STMN1, TXNIP, NCAPG
Column: 41591_2021_1244_MOESM3_ESM.xlsx-Table_S5-Unnamed_109
Caption: exome sequencing, bulk RNA sequencing (RNA-seq) and single-cell RNA-seq (scRNA-seq) using the Smart-seq2 protocol (Methods)**1**  Supplementary Tables 1–6

Genes (8): UBE2E3, MORC3, SLK, ROBO2, RAB10, DUSP28, TACC3, NCAPG2
Column: 41591_2021_1244_MOESM3_ESM.xlsx-Table_S5-Unnamed_110
Caption: exome sequencing, bulk RNA sequencing (RNA-seq) and single-cell RNA-seq (scRNA-seq) using the Smart-seq2 protocol (Methods)**1**  Supplementary Tables 1–6

Genes (8): PXDN, MVP, TARDBP, UBE2N, NRCAM, NDC80, SMARCC2, RASSF3
Column: 41591_2021_1244_MOESM3_ESM.xlsx-Table_S5-Unnamed_111
Caption: exome sequencing, bulk RNA sequencing (RNA-seq) and single-cell RNA-seq (scRNA-seq) using the Smart-seq2 protocol (Methods)**1**  Supplementary Tables 1–6

Genes (8): TFDP1, MYLK, NECTIN3, SNX14, COL14A1, UGT8, RASSF8, HSH2D
Column: 41591_2021_1244_MOESM3_ESM.xlsx-Table_S5-Unnamed_112
Caption: exome sequencing, bulk RNA sequencing (RNA-seq) and single-cell RNA-seq (scRNA-seq) using the Smart-seq2 protocol (Methods)**1**  Supplementary Tables 1–6

Genes (9): MLPH, RDX, SALL1, NLGN1, LPO, UQCRQ, SOWAHB, TK1, MYNN
Column: 41591_2021_1244_MOESM3_ESM.xlsx-Table_S5-Unnamed_113
Caption: exome sequencing, bulk RNA sequencing (RNA-seq) and single-cell RNA-seq (scRNA-seq) using the Smart-seq2 protocol (Methods)**1**  Supplementary Tables 1–6

Genes (9): SPON2, STEAP4, NRXN1, VAMP2, MYO1D, MAGEL2, TMPO, REXO2, SYT11
Column: 41591_2021_1244_MOESM3_ESM.xlsx-Table_S5-Unnamed_114
Caption: exome sequencing, bulk RNA sequencing (RNA-seq) and single-cell RNA-seq (scRNA-seq) using the Smart-seq2 protocol (Methods)**1**  Supplementary Tables 1–6

Genes (9): VPS29, RFC2, NUF2, TOP2A, USP54, MAL, SPTLC3, MYO6, MYOCD
Column: 41591_2021_1244_MOESM3_ESM.xlsx-Table_S5-Unnamed_115
Caption: exome sequencing, bulk RNA sequencing (RNA-seq) and single-cell RNA-seq (scRNA-seq) using the Smart-seq2 protocol (Methods)**1**  Supplementary Tables 1–6

Genes (8): NUP188, GREB1, NRK, MCF2L2, TOPBP1, ZBTB1, RNF148, MYRIP
Column: 41591_2021_1244_MOESM3_ESM.xlsx-Table_S5-Unnamed_116
Caption: exome sequencing, bulk RNA sequencing (RNA-seq) and single-cell RNA-seq (scRNA-seq) using the Smart-seq2 protocol (Methods)**1**  Supplementary Tables 1–6

Genes (9): ZNF580, TRIP13, NAALAD2, GGT1, STARD4, ABI3BP, RNF43, MIA2, NUP35
Column: 41591_2021_1244_MOESM3_ESM.xlsx-Table_S5-Unnamed_117
Caption: exome sequencing, bulk RNA sequencing (RNA-seq) and single-cell RNA-seq (scRNA-seq) using the Smart-seq2 protocol (Methods)**1**  Supplementary Tables 1–6

Genes (9): ZYX, STEAP1, NAALADL2, DOK5, GLMP, TTK, PAX1, MMP28, SAMD8
Column: 41591_2021_1244_MOESM3_ESM.xlsx-Table_S5-Unnamed_118
Caption: exome sequencing, bulk RNA sequencing (RNA-seq) and single-cell RNA-seq (scRNA-seq) using the Smart-seq2 protocol (Methods)**1**  Supplementary Tables 1–6

Genes (7): CSDC2, MOCOS, NAMPT, PLPP1, TDG, TUBGCP3, SC5D
Column: 41591_2021_1244_MOESM3_ESM.xlsx-Table_S5-Unnamed_119
Caption: exome sequencing, bulk RNA sequencing (RNA-seq) and single-cell RNA-seq (scRNA-seq) using the Smart-seq2 protocol (Methods)**1**  Supplementary Tables 1–6

Genes (7): TENM2, NUP210, PRRX1, TYMS, MOV10L1, SCGB1D2, NAV3
Column: 41591_2021_1244_MOESM3_ESM.xlsx-Table_S5-Unnamed_120
Caption: exome sequencing, bulk RNA sequencing (RNA-seq) and single-cell RNA-seq (scRNA-seq) using the Smart-seq2 protocol (Methods)**1**  Supplementary Tables 1–6

Genes (8): RAD9A, TFRC, SCUBE2, PFAS, LRRC66, MRGPRE, UPF3B, NCAM2
Column: 41591_2021_1244_MOESM3_ESM.xlsx-Table_S5-Unnamed_121
Caption: exome sequencing, bulk RNA sequencing (RNA-seq) and single-cell RNA-seq (scRNA-seq) using the Smart-seq2 protocol (Methods)**1**  Supplementary Tables 1–6

Genes (7): TIMMDC1, NCOA2, NSUN7, ADAM23, PHGDH, SERINC3, USP1
Column: 41591_2021_1244_MOESM3_ESM.xlsx-Table_S5-Unnamed_122
Caption: exome sequencing, bulk RNA sequencing (RNA-seq) and single-cell RNA-seq (scRNA-seq) using the Smart-seq2 protocol (Methods)**1**  Supplementary Tables 1–6

Genes (7): KMT5A, PLD1, TMEM117, NDUFB4, WAC, FMOD, OGN
Column: 41591_2021_1244_MOESM3_ESM.xlsx-Table_S5-Unnamed_123
Caption: exome sequencing, bulk RNA sequencing (RNA-seq) and single-cell RNA-seq (scRNA-seq) using the Smart-seq2 protocol (Methods)**1**  Supplementary Tables 1–6

Genes (7): SLC30A4, WDHD1, CSF3, ZBTB10, PLEKHO1, TMEM201, NGFR
Column: 41591_2021_1244_MOESM3_ESM.xlsx-Table_S5-Unnamed_124
Caption: exome sequencing, bulk RNA sequencing (RNA-seq) and single-cell RNA-seq (scRNA-seq) using the Smart-seq2 protocol (Methods)**1**  Supplementary Tables 1–6

Genes (8): XRCC1, ADM2, CLIC2, NEK1, TMEM87A, NKX2-8, SLC30A7, PLPBP
Column: 41591_2021_1244_MOESM3_ESM.xlsx-Table_S5-Unnamed_125
Caption: exome sequencing, bulk RNA sequencing (RNA-seq) and single-cell RNA-seq (scRNA-seq) using the Smart-seq2 protocol (Methods)**1**  Supplementary Tables 1–6

Genes (6): RGS17, POLA2, CH25H, NIPAL2, TNFRSF1A, SLC35F1
Column: 41591_2021_1244_MOESM3_ESM.xlsx-Table_S5-Unnamed_126
Caption: exome sequencing, bulk RNA sequencing (RNA-seq) and single-cell RNA-seq (scRNA-seq) using the Smart-seq2 protocol (Methods)**1**  Supplementary Tables 1–6

Genes (7): POLQ, NAAA, NPIPB11, SLC2A3, NIPSNAP3A, SLC36A1, TNPO1
Column: 41591_2021_1244_MOESM3_ESM.xlsx-Table_S5-Unnamed_127
Caption: exome sequencing, bulk RNA sequencing (RNA-seq) and single-cell RNA-seq (scRNA-seq) using the Smart-seq2 protocol (Methods)**1**  Supplementary Tables 1–6

Genes (6): NR1D1, NRP1, PRR11, TOR1AIP1, TEKT3, SLK
Column: 41591_2021_1244_MOESM3_ESM.xlsx-Table_S5-Unnamed_128
Caption: exome sequencing, bulk RNA sequencing (RNA-seq) and single-cell RNA-seq (scRNA-seq) using the Smart-seq2 protocol (Methods)**1**  Supplementary Tables 1–6

Genes (7): SMARCC2, PCDH18, OPRK1, TRIB1, FGF13, NR3C1, PRSS23
Column: 41591_2021_1244_MOESM3_ESM.xlsx-Table_S5-Unnamed_129
Caption: exome sequencing, bulk RNA sequencing (RNA-seq) and single-cell RNA-seq (scRNA-seq) using the Smart-seq2 protocol (Methods)**1**  Supplementary Tables 1–6

Genes (7): SLIT2, PSME4, SNX14, ATP8A1, OPTN, NTN4, RO60
Column: 41591_2021_1244_MOESM3_ESM.xlsx-Table_S5-Unnamed_130
Caption: exome sequencing, bulk RNA sequencing (RNA-seq) and single-cell RNA-seq (scRNA-seq) using the Smart-seq2 protocol (Methods)**1**  Supplementary Tables 1–6

Genes (7): CAVIN2, SOWAHB, NUCB2, OSTM1, CFAP69, PSRC1, TSC22D1
Column: 41591_2021_1244_MOESM3_ESM.xlsx-Table_S5-Unnamed_131
Caption: exome sequencing, bulk RNA sequencing (RNA-seq) and single-cell RNA-seq (scRNA-seq) using the Smart-seq2 protocol (Methods)**1**  Supplementary Tables 1–6

Genes (7): NUPR1, SPON2, CCDC80, TXNDC12, CBX2, PACSIN2, PXDN
Column: 41591_2021_1244_MOESM3_ESM.xlsx-Table_S5-Unnamed_132
Caption: exome sequencing, bulk RNA sequencing (RNA-seq) and single-cell RNA-seq (scRNA-seq) using the Smart-seq2 protocol (Methods)**1**  Supplementary Tables 1–6

Genes (7): LMOD1, UAP1, PAK2, RAD54L, LRRC20, SPTLC3, CIMAP1B
Column: 41591_2021_1244_MOESM3_ESM.xlsx-Table_S5-Unnamed_133
Caption: exome sequencing, bulk RNA sequencing (RNA-seq) and single-cell RNA-seq (scRNA-seq) using the Smart-seq2 protocol (Methods)**1**  Supplementary Tables 1–6

Genes (6): CELSR3, RALYL, UGT1A10, OLIG2, ANK2, PALLD
Column: 41591_2021_1244_MOESM3_ESM.xlsx-Table_S5-Unnamed_134
Caption: exome sequencing, bulk RNA sequencing (RNA-seq) and single-cell RNA-seq (scRNA-seq) using the Smart-seq2 protocol (Methods)**1**  Supplementary Tables 1–6

Genes (7): GCNT1, UGT2B15, STARD4, RANBP1, TMEM200C, OSGIN1, PDLIM5
Column: 41591_2021_1244_MOESM3_ESM.xlsx-Table_S5-Unnamed_135
Caption: exome sequencing, bulk RNA sequencing (RNA-seq) and single-cell RNA-seq (scRNA-seq) using the Smart-seq2 protocol (Methods)**1**  Supplementary Tables 1–6

Genes (6): PAK6, CSGALNACT1, STEAP1, COL6A3, PELI2, RDX
Column: 41591_2021_1244_MOESM3_ESM.xlsx-Table_S5-Unnamed_136
Caption: exome sequencing, bulk RNA sequencing (RNA-seq) and single-cell RNA-seq (scRNA-seq) using the Smart-seq2 protocol (Methods)**1**  Supplementary Tables 1–6

Genes (7): GLT8D2, TDG, TMC5, WNT5A, PHLDA2, REEP4, PANX3
Column: 41591_2021_1244_MOESM3_ESM.xlsx-Table_S5-Unnamed_137
Caption: exome sequencing, bulk RNA sequencing (RNA-seq) and single-cell RNA-seq (scRNA-seq) using the Smart-seq2 protocol (Methods)**1**  Supplementary Tables 1–6

Genes (7): ARHGAP28, RFC3, YOD1, TENM2, SYPL2, PCK2, PIK3IP1
Column: 41591_2021_1244_MOESM3_ESM.xlsx-Table_S5-Unnamed_138
Caption: exome sequencing, bulk RNA sequencing (RNA-seq) and single-cell RNA-seq (scRNA-seq) using the Smart-seq2 protocol (Methods)**1**  Supplementary Tables 1–6

Genes (7): RFC5, TFRC, PIK3R1, KLK3, RAD51AP2, ZC3HAV1, PDE2A
Column: 41591_2021_1244_MOESM3_ESM.xlsx-Table_S5-Unnamed_139
Caption: exome sequencing, bulk RNA sequencing (RNA-seq) and single-cell RNA-seq (scRNA-seq) using the Smart-seq2 protocol (Methods)**1**  Supplementary Tables 1–6

Genes (6): PITPNM1, RFWD3, PHF24, DHDH, TIMMDC1, CCDC8
Column: 41591_2021_1244_MOESM3_ESM.xlsx-Table_S5-Unnamed_140
Caption: exome sequencing, bulk RNA sequencing (RNA-seq) and single-cell RNA-seq (scRNA-seq) using the Smart-seq2 protocol (Methods)**1**  Supplementary Tables 1–6

Genes (6): RHOU, PJA2, TMEM117, JAM2, CREB3L4, PIK3R6
Column: 41591_2021_1244_MOESM3_ESM.xlsx-Table_S5-Unnamed_141
Caption: exome sequencing, bulk RNA sequencing (RNA-seq) and single-cell RNA-seq (scRNA-seq) using the Smart-seq2 protocol (Methods)**1**  Supplementary Tables 1–6

Genes (6): NFASC, PLCB4, PIP5K1B, RIN2, VSTM2L, TMEM201
Column: 41591_2021_1244_MOESM3_ESM.xlsx-Table_S5-Unnamed_142
Caption: exome sequencing, bulk RNA sequencing (RNA-seq) and single-cell RNA-seq (scRNA-seq) using the Smart-seq2 protocol (Methods)**1**  Supplementary Tables 1–6

Genes (6): SCN4B, TMEM87A, RAB17, PLEKHH1, RNASEH2A, PIP5KL1
Column: 41591_2021_1244_MOESM3_ESM.xlsx-Table_S5-Unnamed_143
Caption: exome sequencing, bulk RNA sequencing (RNA-seq) and single-cell RNA-seq (scRNA-seq) using the Smart-seq2 protocol (Methods)**1**  Supplementary Tables 1–6

Genes (6): RPP25, TNFRSF1A, TSPAN7, PLEKHH2, PLK2, LEF1
Column: 41591_2021_1244_MOESM3_ESM.xlsx-Table_S5-Unnamed_144
Caption: exome sequencing, bulk RNA sequencing (RNA-seq) and single-cell RNA-seq (scRNA-seq) using the Smart-seq2 protocol (Methods)**1**  Supplementary Tables 1–6

Genes (6): PLIN1, PLPP1, RRM1, LAMA4, TNPO1, DBNDD1
Column: 41591_2021_1244_MOESM3_ESM.xlsx-Table_S5-Unnamed_145
Caption: exome sequencing, bulk RNA sequencing (RNA-seq) and single-cell RNA-seq (scRNA-seq) using the Smart-seq2 protocol (Methods)**1**  Supplementary Tables 1–6

Genes (6): PRDM16, SASS6, PPP2R5B, ADRB1, PDPN, TOR1AIP1
Column: 41591_2021_1244_MOESM3_ESM.xlsx-Table_S5-Unnamed_146
Caption: exome sequencing, bulk RNA sequencing (RNA-seq) and single-cell RNA-seq (scRNA-seq) using the Smart-seq2 protocol (Methods)**1**  Supplementary Tables 1–6

Genes (6): TRIB1, PRKN, RASGRF2, CDC14A, SKP2, PRRG4
Column: 41591_2021_1244_MOESM3_ESM.xlsx-Table_S5-Unnamed_147
Caption: exome sequencing, bulk RNA sequencing (RNA-seq) and single-cell RNA-seq (scRNA-seq) using the Smart-seq2 protocol (Methods)**1**  Supplementary Tables 1–6

Genes (6): PRSS16, SLC16A1, MAPK8IP2, PRSS1, COL17A1, RO60
Column: 41591_2021_1244_MOESM3_ESM.xlsx-Table_S5-Unnamed_148
Caption: exome sequencing, bulk RNA sequencing (RNA-seq) and single-cell RNA-seq (scRNA-seq) using the Smart-seq2 protocol (Methods)**1**  Supplementary Tables 1–6

Genes (6): PRSS3, FBLN2, CLDN3, PTPRK, SLC19A2, TSC22D1
Column: 41591_2021_1244_MOESM3_ESM.xlsx-Table_S5-Unnamed_149
Caption: exome sequencing, bulk RNA sequencing (RNA-seq) and single-cell RNA-seq (scRNA-seq) using the Smart-seq2 protocol (Methods)**1**  Supplementary Tables 1–6

Genes (6): PRSS33, PNPLA7, RAB27A, COL4A2, SLC22A3, TXNDC12
Column: 41591_2021_1244_MOESM3_ESM.xlsx-Table_S5-Unnamed_150
Caption: exome sequencing, bulk RNA sequencing (RNA-seq) and single-cell RNA-seq (scRNA-seq) using the Smart-seq2 protocol (Methods)**1**  Supplementary Tables 1–6

Genes (5): UAP1, SLC29A2, TRPM4, RANBP3L, GDNF
Column: 41591_2021_1244_MOESM3_ESM.xlsx-Table_S5-Unnamed_151
Caption: exome sequencing, bulk RNA sequencing (RNA-seq) and single-cell RNA-seq (scRNA-seq) using the Smart-seq2 protocol (Methods)**1**  Supplementary Tables 1–6

Genes (6): SLC39A8, UGT1A10, PLA2G6, PSAT1, RAP1B, CCND2
Column: 41591_2021_1244_MOESM3_ESM.xlsx-Table_S5-Unnamed_152
Caption: exome sequencing, bulk RNA sequencing (RNA-seq) and single-cell RNA-seq (scRNA-seq) using the Smart-seq2 protocol (Methods)**1**  Supplementary Tables 1–6

Genes (6): SLC45A3, SLITRK6, UGT2B15, RASEF, PSD2, PKIG
Column: 41591_2021_1244_MOESM3_ESM.xlsx-Table_S5-Unnamed_153
Caption: exome sequencing, bulk RNA sequencing (RNA-seq) and single-cell RNA-seq (scRNA-seq) using the Smart-seq2 protocol (Methods)**1**  Supplementary Tables 1–6

Genes (5): CLVS2, PSMB11, SOX8, RCN1, SMTN
Column: 41591_2021_1244_MOESM3_ESM.xlsx-Table_S5-Unnamed_154
Caption: exome sequencing, bulk RNA sequencing (RNA-seq) and single-cell RNA-seq (scRNA-seq) using the Smart-seq2 protocol (Methods)**1**  Supplementary Tables 1–6

Genes (6): FAM3B, PSMB9, SNRNP40, RDH11, NOVA1, WNT5A
Column: 41591_2021_1244_MOESM3_ESM.xlsx-Table_S5-Unnamed_155
Caption: exome sequencing, bulk RNA sequencing (RNA-seq) and single-cell RNA-seq (scRNA-seq) using the Smart-seq2 protocol (Methods)**1**  Supplementary Tables 1–6

Genes (6): YOD1, SNRPD1, ITGB3, PTGER1, RXRA, SIM2
Column: 41591_2021_1244_MOESM3_ESM.xlsx-Table_S5-Unnamed_156
Caption: exome sequencing, bulk RNA sequencing (RNA-seq) and single-cell RNA-seq (scRNA-seq) using the Smart-seq2 protocol (Methods)**1**  Supplementary Tables 1–6

Genes (6): ACTG2, TRPV6, ZC3HAV1, SCPEP1, SNX16, PTHLH
Column: 41591_2021_1244_MOESM3_ESM.xlsx-Table_S5-Unnamed_157
Caption: exome sequencing, bulk RNA sequencing (RNA-seq) and single-cell RNA-seq (scRNA-seq) using the Smart-seq2 protocol (Methods)**1**  Supplementary Tables 1–6

Genes (5): DMRT2, SULT1A1, KCNMB3, RAB38, SEMA3C
Column: 41591_2021_1244_MOESM3_ESM.xlsx-Table_S5-Unnamed_158
Caption: exome sequencing, bulk RNA sequencing (RNA-seq) and single-cell RNA-seq (scRNA-seq) using the Smart-seq2 protocol (Methods)**1**  Supplementary Tables 1–6

Genes (5): SUV39H2, SEMA6A, RELN, FIBIN, KLK4
Column: 41591_2021_1244_MOESM3_ESM.xlsx-Table_S5-Unnamed_159
Caption: exome sequencing, bulk RNA sequencing (RNA-seq) and single-cell RNA-seq (scRNA-seq) using the Smart-seq2 protocol (Methods)**1**  Supplementary Tables 1–6

Genes (5): TCIM, SERPINF1, SGPP1, GDF15, RGS7BP
Column: 41591_2021_1244_MOESM3_ESM.xlsx-Table_S5-Unnamed_160
Caption: exome sequencing, bulk RNA sequencing (RNA-seq) and single-cell RNA-seq (scRNA-seq) using the Smart-seq2 protocol (Methods)**1**  Supplementary Tables 1–6

Genes (5): TFPI, RHCE, PCDH9, SH3RF1, DNMT3B
Column: 41591_2021_1244_MOESM3_ESM.xlsx-Table_S5-Unnamed_161
Caption: exome sequencing, bulk RNA sequencing (RNA-seq) and single-cell RNA-seq (scRNA-seq) using the Smart-seq2 protocol (Methods)**1**  Supplementary Tables 1–6

Genes (5): SLC25A16, ADGRV1, TK1, LGALS1, RNF144B
Column: 41591_2021_1244_MOESM3_ESM.xlsx-Table_S5-Unnamed_163
Caption: exome sequencing, bulk RNA sequencing (RNA-seq) and single-cell RNA-seq (scRNA-seq) using the Smart-seq2 protocol (Methods)**1**  Supplementary Tables 1–6

Genes (5): H4C5, TMEM163, S100P, LPL, SLC2A12
Column: 41591_2021_1244_MOESM3_ESM.xlsx-Table_S5-Unnamed_165
Caption: exome sequencing, bulk RNA sequencing (RNA-seq) and single-cell RNA-seq (scRNA-seq) using the Smart-seq2 protocol (Methods)**1**  Supplementary Tables 1–6

Genes (5): SCRG1, GIMAP8, SLC37A1, TMTC3, LRRC26
Column: 41591_2021_1244_MOESM3_ESM.xlsx-Table_S5-Unnamed_167
Caption: exome sequencing, bulk RNA sequencing (RNA-seq) and single-cell RNA-seq (scRNA-seq) using the Smart-seq2 protocol (Methods)**1**  Supplementary Tables 1–6

Genes (5): SERPINA3, SLC9A7, EDNRA, CPNE4, TOP2A
Column: 41591_2021_1244_MOESM3_ESM.xlsx-Table_S5-Unnamed_169
Caption: exome sequencing, bulk RNA sequencing (RNA-seq) and single-cell RNA-seq (scRNA-seq) using the Smart-seq2 protocol (Methods)**1**  Supplementary Tables 1–6

Genes (5): SLC35F3, NGFR, SERPINF1, SMAD9, TRIP13
Column: 41591_2021_1244_MOESM3_ESM.xlsx-Table_S5-Unnamed_170
Caption: exome sequencing, bulk RNA sequencing (RNA-seq) and single-cell RNA-seq (scRNA-seq) using the Smart-seq2 protocol (Methods)**1**  Supplementary Tables 1–6

Genes (5): UGT2B10, CDH13, RAP1GAP, SOD3, SLC1A4
Column: 41591_2021_1244_MOESM3_ESM.xlsx-Table_S5-Unnamed_172
Caption: exome sequencing, bulk RNA sequencing (RNA-seq) and single-cell RNA-seq (scRNA-seq) using the Smart-seq2 protocol (Methods)**1**  Supplementary Tables 1–6

Genes (5): SLC1A5, APOLD1, UGT2B11, GOLM1, SORBS2
Column: 41591_2021_1244_MOESM3_ESM.xlsx-Table_S5-Unnamed_173
Caption: exome sequencing, bulk RNA sequencing (RNA-seq) and single-cell RNA-seq (scRNA-seq) using the Smart-seq2 protocol (Methods)**1**  Supplementary Tables 1–6

Genes (5): SLC3A2, UGT2B17, AFAP1L1, TOX3, SPATA20
Column: 41591_2021_1244_MOESM3_ESM.xlsx-Table_S5-Unnamed_174
Caption: exome sequencing, bulk RNA sequencing (RNA-seq) and single-cell RNA-seq (scRNA-seq) using the Smart-seq2 protocol (Methods)**1**  Supplementary Tables 1–6

Genes (5): SLC43A3, UGT8, EEPD1, SPRY4, GNG2
Column: 41591_2021_1244_MOESM3_ESM.xlsx-Table_S5-Unnamed_175
Caption: exome sequencing, bulk RNA sequencing (RNA-seq) and single-cell RNA-seq (scRNA-seq) using the Smart-seq2 protocol (Methods)**1**  Supplementary Tables 1–6

Genes (5): AMACR, SLC6A9, URB2, SRGAP3, ITIH5
Column: 41591_2021_1244_MOESM3_ESM.xlsx-Table_S5-Unnamed_176
Caption: exome sequencing, bulk RNA sequencing (RNA-seq) and single-cell RNA-seq (scRNA-seq) using the Smart-seq2 protocol (Methods)**1**  Supplementary Tables 1–6

Genes (5): SLC7A11, STBD1, PKIB, RNASE1, UTP25
Column: 41591_2021_1244_MOESM3_ESM.xlsx-Table_S5-Unnamed_177
Caption: exome sequencing, bulk RNA sequencing (RNA-seq) and single-cell RNA-seq (scRNA-seq) using the Smart-seq2 protocol (Methods)**1**  Supplementary Tables 1–6

Genes (5): STEAP1, KCNH8, WDHD1, BHMT2, SLC7A5
Column: 41591_2021_1244_MOESM3_ESM.xlsx-Table_S5-Unnamed_178
Caption: exome sequencing, bulk RNA sequencing (RNA-seq) and single-cell RNA-seq (scRNA-seq) using the Smart-seq2 protocol (Methods)**1**  Supplementary Tables 1–6

Genes (5): ZNF703, ZYG11A, BMPER, SPX, TAB3
Column: 41591_2021_1244_MOESM3_ESM.xlsx-Table_S5-Unnamed_182
Caption: exome sequencing, bulk RNA sequencing (RNA-seq) and single-cell RNA-seq (scRNA-seq) using the Smart-seq2 protocol (Methods)**1**  Supplementary Tables 1–6

Genes (5): PPP1R9A, TWIST2, ST6GALNAC2, TAGLN2, ZWINT
Column: 41591_2021_1244_MOESM3_ESM.xlsx-Table_S5-Unnamed_183
Caption: exome sequencing, bulk RNA sequencing (RNA-seq) and single-cell RNA-seq (scRNA-seq) using the Smart-seq2 protocol (Methods)**1**  Supplementary Tables 1–6

Paper: PMC7960507 (part 2 of 2)
